Source: Rummagene, which extracts columns of genes from supplementary tables. Genes are given as human symbols even where the study used another organism, and not in the table's order.

Genes (1163): IRAK3 HDAC4 MAP2K5 NCOA3 SNRK TP53 NPY1R HCRTR1 GABRA1 CACNA1H MYLK2 GABRR2 ORM1 PI3 PIK3C3 EPHB1 PAK5 NR1H4 MMP7 MPO HCFC1 FDPS BAZ2B CACNA1F CDK16 CCKBR CYP3A5 MAP2K4 EHMT2 CCND3 FLT1 IL5 SLC2A1 FES GSR CACNB2 IDO1 PAK1 MC5R SSTR3 MTOR TNKS NIM1K PKD2 TXNRD2 ATAD5 STK17A GRIK2 MMP12 ADORA2B IRAK4 HDAC6 MEN1 SLK TARDBP HTT MAOA PRKCZ ADCY1 ORM2 ATM LMNA TDP1 CYCS HTR3D CDK18 MMP21 GBF1 CSNK1G2 BMX HSP90AA1 PDE1A PDK4 RAD52 CHRM3 DCLK3 DCLK2 CA14 CHRNA3 EIF4E ADA CACNA1D TLR7 KCNJ11 TLR8 HTR1A CYP26A1 GABRA3 FPGS IRAK1 MAPKAPK2 PIK3R3 PDPK1 HIPK2 ITK PRKX CREBBP PAK4 SRPK2 GPBAR1 LTB4R AOX1 RTBDN SLC22A1 STK32B NTRK2 PKN2 WNK3 GRK6 TRA FURIN GLUL ADCY2 PCCB MAP2K1 FAAH NFKB1 TRG JAK2 CDK11A EPHA8 EPHB6 MET NPSR1 TOP2B RIOK3 GJA1 PCK1 DNMT3A ADRA1B CHRNA2 CLK1 DHH CAPN5 CAMK2D PRKG2 HTR1D ITPKA FER RGS12 SLC1A2 ACHE MAP3K11 STK3 PIP4K2B ABAT CASP7 NFE2L2 COMT CHRNG MAP2K6 CAMK1 CTSV TTK HTR1B NOS2 PYGM MC4R NCOA1 KDM4E IL2 GRK7 BCL2L1 KCNN4 GABRQ ALDH1A3 CHRNA1 CAPN9 BMPR1B PIP5K1A DDR1 NME2 PRKACB GLUD1 PLA2G4A CYP2C8 CDK11B ADAMTS5 TOP1 FGFR4 NOD1 SCNN1B MMP26 PADI6 CASP3 AOC3 NAAA LATS1 CBX1 PSMD8 TRAF3 ANXA1 SMO LTK ALPI ADCY4 MAP3K4 REV3L ALDH1B1 CA4 MBNL1 CAMK2A SLC18A1 AURKC MMP24 SELE SLC29A1 CDK6 MAPT NEK2 SCN2A HSD17B10 SRMS POLE CTSB RRM2B PLD4 MIF ERN1 MARK3 HSP90AB1 PLD2 PRKDC EPHA2 CXCR2 HIF1A HTR3A ADRB1 PDGFRA ADCK1 CASP6 CD80 ACE2 DYRK3 RPS6KC1 ALDH1L2 SLC18A2 ROCK2 CHKA NOS1 MAPK8 PRKD2 SPHK1 ALDOA ESR2 ADCY6 CAPN6 CES1 LOC102724428 SPP1 AHR KCNN3 PRKCQ MKNK1 CLK2 SLC22A8 ADK METAP1 PIK3C2B PIK3C2A CDK5R1 SLC29A2 PAX8 NPFFR2 THPO MYLK4 DLK1 SGK2 AURKB DYRK1A CYP2E1 TNKS2 NGF PDE1B ATP2A1 CLK3 CCR5 TSSK2 GABRR1 PLK4 STS TOP1MT MAPK15 ROS1 AKR1C2 CA5B GABRG1 BRSK1 PIM1 STK32A NTRK1 TGFBR2 ALOX15B CAPN7 CASP5 HTR5A RPS6KB1 UAP1 FYN CASP9 SGK1 PPARA NR1I2 RRM2 SSTR4 DMPK HSPA1A MMP1 POLI NOTCH2 SIK3 GAA WRN CACNB1 ZAP70 APEX1 RPS6KA4 CCNE2 ARSH ADRA1D COQ8A INPP5B CDK2 MAP3K12 GRIN3B CXCR3 PIK3CA KCNN2 PDK2 KCNH2 GRIN2C TTBK1 RPS6KA2 CBFB IHH CA6 SLCO1A2 PSMD13 CCL5 CCNB3 HTR2A APBA1 PSMD7 PAK6 CSNK1D ODC1 MMP27 SCN4A PDK3 HSD17B1 PLK2 ADCY3 CCNH CACNA1C STK16 CCND2 CALM2 MYLK EBP ARFGEF2 GLP1R CCNB2 MAP4K3 AKR1B1 PTCH1 OPRK1 DAPK1 CAMKK1 CAPN2 HSD11B2 PSMD11 IGF1R KCNJ2 HTR7 PRKD3 ULK1 NPY4R HIPK4 STK38L VCP APOBEC3G CD38 EIF2AK4 CCNB1 SUMO2 MMP28 PAK2 BACE2 PIK3R1 NEK4 HRH1 IL12B MUSK CREB1 CACNA1I CTSL SIK2 HRH2 KCNA1 ANKK1 CA1 POLB PTK2 COPG1 SCN2B PKM P2RY12 CHRNA6 SLC6A4 LIG3 DRD4 CYP1A1 SULT2A1 MMP15 PIK3R2 SBK1 CYP1A2 PASK GRK4 YES1 CYP2B6 NOS3 TLR4 ROCK1 CAPN1 LGALS4 HASPIN GALK2 MAP3K5 PON1 EPHB4 CHRNB4 BMPR2 IMPDH2 PLA2G10 NEK6 SIRT3 PLD3 LIMK2 CSNK1G1 MMP17 KCNN1 ENPP1 LCK NOX1 MYLK3 CAMK1D ALPL GBA1 OPRD1 SIGMAR1 PARP2 PRKG1 TRPA1 POLH PLD1 ALOX12 KDR NEU1 HCK CASP4 NOX3 CHRM4 MNAT1 TYRO3 CHRNE SULT1A1 CDK8 SLC2A4 CNR2 HSD17B2 ELANE ADCY9 HSPB1 MTTP PARP1 PANK3 CTSS ITPKB CDK1 TRB TAOK2 SLC10A1 EPHA3 HTR1F DAPK3 PLK1 SLC5A10 NPY2R TGFBR1 BTK GNAS PIK3CB MAP3K20 PIM3 HTR4 CAMKK2 TSG101 S1PR1 ADAM33 TSPOAP1 TTBK2 BACE1 SNCA POLE4 CTSK S1PR4 GRIK1 PPARD CYP3A43 RPS6KA1 TRPM2 KARS1 VEGFA LIPC PRPF4 CSNK2A1 RORC TGM2 DYRK2 SCN5A PRKD1 SLC5A9 TBXAS1 CCL3 RARA MITF NOX5 RYR2 TYMP C8orf44-SGK3 EIF2AK1 PSMC3 APOBEC3F TBK1 INPPL1 MAPKAPK5 VKORC1 APP CYP3A7 DNMT3B ENPP4 HTR2C EPHB2 TXNRD1 FOLR1 SLC22A3 INPP5D ADAM17 PIK3C2G MMP19 GABRE CYSLTR2 MAPK13 HTR3E CDC42BPB SHH CES3 FGFR2 SCN3A NR3C2 TYK2 NR3C1 HPGD EPHA5 SLC5A4 AXL CDK13 GRIN3A CALM3 SPHK2 OPRM1 TLK2 MKNK2 CSF1R FPGT-TNNI3K CSNK1G3 TRPM8 EEF2K NTRK3 CFL1 TSHR SLCO1B1 PRL POLE3 WNK2 CCND1 DPYD PRKCE RPS6KB2 TSSK1B NEU3 MAP3K10 CAMK2G POLA1 HTR3B PSMD1 MAPK11 ERBB2 ABCB1 CASP14 MAST1 MTNR1B ITGA4 GRIN1 SLC19A1 PGR GABRG3 MAP3K9 MAP3K7 CAMK2B MMP10 CDKL2 TNK2 PDE7B STAT6 PRKAA1 CACNA1G DSTYK GRIK3 CASP1 PNP CYP2D6 NOX4 EGF EPHA4 CAPN8 ADRB2 GABRR3 NUAK1 PIP4K2C PDE4A KDM4A PHKA1 GAK AKT1 NR0B1 PIP5K1C HEXB MST1R PSEN1 RARB CYBB SLCO1B3 PDGFRB SGK3 FLT4 SSTR1 BRSK2 SCNN1D HCRTR2 HTR3C PRKCD TLK1 WEE1 SMPD1 ALPP CMA1 DAPK2 GPT2 HSPB2 CDK3 CHRNA4 GRIN2D TEC CDK7 TAT ALPG ADRA1A RIPK2 BRAF SLC46A1 LIG1 GCK ERG NOTCH1 SBK3 METAP2 EPHA1 DHFR SRPK1 PHKB SMAD3 PDE5A MMP8 GPR35 PCCA SLC29A4 MAP2K3 CD79B ADCY5 GABRA6 MAPK10 BRCA1 MPHOSPH8 BCHE GPT ATF1 PTK2B GABRG2 SDHD CHUK RXRA RRM1 STK26 ADORA2A CCNA2 NUAK2 CSK CALM1 PRKCH TACR2 ENPP2 CYP11B1 ALDH1A2 CSNK2B SSTR5 P2RX7 GRIN2A FLT3 HTR1E MAP2K2 CLK4 SUMO1 MAPK9 NEK11 GRIK4 HCAR2 GRK5 ACE SSTR2 NCOA2 MAPK14 NT5C2 CCNE1 ADORA3 CHEK2 MMP25 MMP2 BLM PC SLC12A3 MAP4K1 IDH1 VRK2 STK11 AAK1 TOP2A HMGCR CTSH PRKAA2 SENP7 MAPK12 CNR1 MARK1 OXSR1 CTSG CASP8 PHKG1 TBXA2R NME1 HSP90B1 FTL JUN DRD5 PDE7A CHRNB1 PCK2 CHRNB3 ABCC8 LATS2 ABCC1 CTDSP1 TEK MAP3K19 DDR2 ATXN2 ABL1 ESRRA CA7 LIPF KDM1A TTR SHBG CSNK1E CAPN14 LOX SMN1 GABRA2 L3MBTL1 KCNH6 FASN SERPINA6 SLC22A2 STK17B SLC5A1 GCGR STK33 UGT1A1 MAP3K15 CAPN13 SRC RARG EGFR INSR RAB9A IL4 CACNA1S MAP2K7 SCNN1A RXRB CYP17A1 CCNA1 TAOK3 STK39 PTGS2 MAP4K4 CYP3A4 ADRA2B GSK3B CHKB CYP19A1 IKBKB MAPKAPK3 GABRB1 CYP2A6 ADRA2A NEU2 MAP4K5 PHKA2 MAPK7 SLC5A11 VDR MAP3K1 CSNK2A2 MMP3 PRKACG DRD1 CHRNA9 STK24 CAPN3 ECE1 CA5A CYSLTR1 KAT2A ATR PDE2A HTR6 PDK1 CDA GRK1 CD81 STK10 S1PR3 ALDH1A1 SRPK3 SLC6A3 MAP4K2 CYP2C19 FOLR2 CDK4 LIG4 SYK CBR1 ATP7A CHRM2 TNIK TIMM23 MAPK3 CIT MINK1 NPFFR1 TACR1 ACVR1B RIPK4 PLK3 AKT2 BMP2K MCHR2 DRD3 GRIN2B EHMT1 CRYZ INSRR IL6 PI4KB JAK1 COQ8B DYRK4 PIKFYVE GABRA4 PDE4B PIK3CG NFKB2 NQO1 ALOX15 CHRM1 MMP16 TXK LIMK1 TRPC6 CCKAR FAAH2 PIK3CD CACNA1B CA9 PLD6 CDK14 GABRB3 PSMC5 EPHA6 NOTCH3 JAK3 GMNN PRKCG TYR NEU4 PAK3 RIPK1 PDLIM7 CES2 PRKACA SLC6A2 MMP13 LIPG ADCYAP1 LTB4R2 CDK5 CA12 NQO2 RPS6KA5 CRBN IMPDH1 CHRNA5 APOA1 TRPM6 DHODH FGFR1 TAOK1 TIE1 GLO1 DCK CAMK1G CFTR KCNA5 POLK THRB STK4 SENP6 ARFGEF1 MME TYMS SLC47A2 CYP11B2 IRAK2 PIM2 CFL2 MAOB AKR1C1 DCLK1 POLE2 PLA2G7 XDH MERTK AKR1C4 GSK3A BMP2 PSMD3 CACNA2D1 PLD5 STAT3 ALK MCHR1 INS MATK CDK17 SCNN1G MMP14 AR EPHA7 MARK4 CYP1B1 TNK1 NPC1 FRK ADRA2C CALY PPARG GSTP1 MCL1 ADAMTS4 PMP22 ADCY10 PDE1C PKN1 EPHB3 BLK PNLIP CHRNA10 CHRM5 MMP20 NPY5R SLCO2B1 TRDMT1 SLC47A1 GALK1 NEK1 STK35 MYO3A LRRK2 NEK7 KIT MARK2 RELA CASP10 CDK19 F2 CACNB4 RIOK2 G6PD DYRK1B CYP2C9 CASP2 MDM2 HTR2B KCNA3 SLC22A4 AKR1A1 ADORA1 IL1B CTSD MAPK1 CGA PRKCB CXCL8 ADCY8 CDC7 PTK6 PRKCA MELK GABRD SIRT1 MAP3K3 CSNK1A1 PSMD4 STK38 ERBB4 STK36 LYN PDE4C AKR1C3 MMP9 PTGS1 GABRA5 GABRP TSPO PRNP SC5D PRP4K ULK2 GRIK5 SCN1A NLK TIMM10 CD4 FEN1 CAPN10 GPR55 LIPE MAP3K2 ABL2 IKBKE CD79A CAMK4 VCAM1 TLR9 GABRB2 MPL RIOK1 MYO3B ABCG2 AKT3 IL12A CILK1 CSNK1A1L CCR2 EIF4EBP1 CES5A NDUFC2 MAP3K13 EIF2AK2 NISCH GAPDH SLC5A7 PRKCI DRD2 HUNK FGR RGS4 SIRT2 ESR1 ULK3 STK25 PDE4D ESRRG NOTCH4 SULT1E1 RBBP9 CACNA1A MMP23B FGFR3 SERPINE1 CDK9 HDAC1 CHRNA7 CHRNB2 CDC42BPA PHKG2 MMP11 NPPB CHRND ALOX5 RECQL ITIH4 NEK3 DNMT1 TNF PIN1 IL1A HSD11B1 SLC5A2 ERBB3 CTSC RAF1 CAPN12 SLC29A3 CAPN11 AURKA MTNR1A RPS6KA3 ADRB3 CDC42BPG S1PR5 HIPK3 HIPK1 USP2 CCR1 RPS6KA6 NCEH1 CHEK1 CRHR1 CCNT1 RUNX1 PTEN CACNB3 PSMD2 CPS1 CA2 ALDH1L1 BCR CCL2 RET KMT2A
Column: 41467_2022_30008_MOESM10_ESM.xlsx-Sup_table_7_Liu_et_al_cell_size-Unnamed_29
Caption: cell-size measurements were performed on cells that were interrogated with the NIBR MoA drug library2**7**  Supplementary Data 7

Genes (372): MAP4K1 FGR ULK2 TNIK MELK CGA MAPK11 LRRK2 APP DCK HTR2A FOLR2 CAMKK2 EPHA6 CHRNA7 HTR1A PRKD3 TTBK2 SYK GSR STK25 PIK3CA CDK17 INS RRM2 CDK5 SNCA CHRM2 CDKL5 EIF2AK2 BCL2A1 RIPK4 KDR NOX5 IMPDH2 TTC7A CDK19 RAD52 NEK4 CDKL2 LCK RET CDK7 EPHB2 BCL2L10 MAPK12 TAOK2 MAPKAPK2 STK10 HIPK2 PAK6 GLP1R NOX1 TYRO3 TNF FPGS NEK9 RPS6KA3 NR1H4 AOX1 HSPB2 PIK3C3 PCCB PPARG CAMKK1 MAPK13 PI4KA ANKK1 MTOR NTRK1 PIK3R4 ADCK1 NPSR1 CLK1 ITK PPARD PIK3CB ENO1 PRKCZ FYN LYN MAP3K13 GPD2 MYO3B STK3 POLE2 BCL2 MKNK2 PAK4 PRKCD ROS1 PRKCA EPHA8 NEK5 MDM2 LIMK1 MAPK1 PCK1 RPS6KA4 ABL1 LMNA FGFR1 TNK1 PRKCI BRAF CDK18 COPG1 SRMS AKT1 PRKACB ROCK2 GSK3B SLC38A1 LDHA LIMK2 RRM2B MGMT PC ESR1 SLC38A5 NOX4 BCL2L2 CYP2D6 TEK TAOK1 AAK1 NUDT14 NCOA1 CDK9 PIM3 PRKCG HCK MMP13 POLE3 KDM4E DHFR DRD1 NTRK2 HIPK4 TIE1 CDK4 CDK3 POLE TGFBR2 DDR2 STK35 MAOB PAK2 ATM CDK8 RPS6KB1 PPP6C FGFR3 TP53 AURKB AURKA PIK3CD MAP3K20 EPHA5 STK24 NFKB1 RPS6KA5 MMP9 MAK TDP1 CSNK1G1 ACVR2B TYMS ALK MINK1 PRKCQ LTK LPCAT1 SMN1 HIPK3 FGFR2 SIRT1 JAK3 PAK3 ATAD5 TAOK3 WRN RPS6KB2 BAD FES PRKCE ACHE RAB9A FLT4 BLK SIRT2 ALDH1A1 EPHA7 NTRK3 PDGFRB KMT2A FOLR1 POLE4 BCL2L1 FLT1 PIK3R1 RRM1 INSRR REV3L MST1R ADA MERTK IDH1 PPP6R3 IRAK1 MAP4K5 RXRA NFE2L2 MMP12 MAPK8 CDK16 GPD1 HSD17B10 BECN1 AKT2 SIRT3 SLC22A8 PCK2 PRL SLC25A6 TTK MMP2 FGFR4 CDKL1 CYP3A4 ALOX15 MAP2K5 TTBK1 MAPK9 CSNK1G3 STK36 MAP4K4 CSNK1G2 CHRM1 CHRM4 PRKACA STK39 RPS6KA2 FPGT-TNNI3K PRKD2 MATK MAP2K4 MYO3A PDGFRA KIT MAP2K7 MYLK2 PTK2B NCOA3 C8orf44-SGK3 ABL2 BCR POLA1 PRKCH PIN1 EPHA3 PRKCB AXL JAK2 CFL2 TARDBP NPC1 YES1 CDK11B DRD2 RIPK2 SLC46A1 CSNK1D PAK1 GAK GRK6 HSP90AB1 CFL1 PIK3C2B BCHE IKBKB CHRM5 LOC102724428 MAOA TEC HMOX1 GSK3A MAP4K2 MET MTAP NME1 NQO2 NCOA2 EPHA4 FRK CYBB GAPDH CDKL3 MAPK15 PPP6R1 TYK2 STK33 IL2 NME2 CTSD MAPK14 PIM2 PRKD1 PRKAA2 DSTYK CHRM3 PCCA SLK CSF1R NLK AURKC CDK2 EHMT2 HIPK1 MAP3K7 MUSK CLK2 PRKAA1 DDR1 NOX3 PIK3CG ROCK1 EPHB4 PDLIM7 MCL1 SRC CDK14 FLT3 MAP3K1 EPHA2 RAF1 MAP3K19 CDK13 CIT PI4KB MAP4K3 LATS1 RIPK1 MKNK1 IMPDH1 ULK3 NR3C1 DYRK2 GMNN MBNL1 CDK11A RPS6KA1 FER SMAD3 PNP SLC19A1 PIM1 CHUK TTC7B PRKDC MAPK3 PIK3R3 CLK4 CHEK2 RIOK2 MAPK10 CDK15 EPHB1 PIK3R2 EGFR MAPT JAK1
Column: 41467_2022_30008_MOESM10_ESM.xlsx-Sup_table_7_Liu_et_al_cell_size-Unnamed_52
Caption: cell-size measurements were performed on cells that were interrogated with the NIBR MoA drug library2**7**  Supplementary Data 7

Genes (2013): TARDBP AKAP9 PRKCH TRPV2 PSMD7 PSMC5 CTSZ CALCRL PLD3 GUCY2D SLC38A5 THRA USP7 TARBP2 FASN ITGB7 AK3 PKMYT1 AVPR2 SPP1 GLO1 NFE2L2 HDAC4 NT5E WNK2 PDE4D GLUD1 SLC7A11 GSK3B ENOX2 PRSS2 PPP6R3 HRH3 LTB4R STK39 AK7 PRKD3 PGC CA8 CNR1 MC4R NR1I2 MARK3 ALDH1A3 RPS6KC1 TK2 NEK4 CA13 GRIA3 JAK3 EPHB4 SIK3 KRAS GABRB3 BMPR1A F2 LATS1 ERN1 MTTP CCL2 PLA2G1B KCNJ2 CSK PKD2 SLC19A1 MAN2A1 CAMKK1 KDM4C WNT1 XPNPEP2 SUMO1 AKR1D1 MMP13 SHH UBE2N RXRB GRK6 AKR1A1 TOP2A ADORA3 DTYMK TAC1 CACNA2D4 GABRG2 CXCR4 MAST1 OPRK1 IPMK CHRNA5 GJA1 IL1A FGFR1 TRPM2 ALDOA CHRM1 TNIK PIK3CB CASR DLK1 MKNK1 PPP1CA GABRQ PCSK7 SUCLA2 PNP GALR3 HDAC11 TACR3 CYP17A1 LY96 KCNA4 CDA CTSL GLA CPE CXCL12 CAMK1D SMOX STK4 MAOA MMP8 STAT5B ADRA1D IL10 VEGFA CCNC GRM2 CBFB PIM1 MMP17 ACAT2 FEN1 AQP1 EIF2AK4 ENG LIPA SENP8 ULK2 LYN ACE TUBB1 MKNK2 CHRM4 GBA2 ABI2 CTSA MBNL1 COMT PTGDR2 RRM2B RRM2 PIK3C2B NOX3 CASP4 NR0B1 S1PR5 CCKAR PTPRE SLC22A11 PRKCQ GSTA1 FABP4 CDK1 MCHR1 CHRNA2 ESR1 MGLL HTR1F SLC22A1 IL6 MATK SLC10A1 P4HA2 PGA3 IKBKB KCNJ11 PLA2G2C BAD NR1H2 SRMS NAT1 MB NEK2 AAK1 SLC5A10 CDK19 ITGB5 PDE9A CILK1 CPT2 NOX4 OPRL1 DPP3 PRKACA KCNMB2 DYRK2 CDK11B SC5D IHH CACNA1A SNRK PLA2G10 HSD17B3 SCN2A CSNK1G3 TIE1 TGFBR3 CASP2 TPPP IRAK1 FGF8 GALK1 CYP2C9 CHRNA3 MAP4K1 TAF6L HTR3C VKORC1 RELA KCNJ8 PDE4A TRPV1 PGAP1 TTC7B SLCO2B1 PC L3MBTL1 KCNE2 MITF EPHB6 KDM4A CD79A ACADSB DYRK1A CDK15 CYP3A4 FGF13 ATR FABP9 TNNC1 NOS1 PIK3CG BECN1 PAK2 ABCB4 STK33 CYBB EIF2AK2 MMP14 CNR2 TRPA1 IKBKG MAP3K10 IDH1 GJA8 CCR9 HPN PSMD8 PLA2G4A MMP23B ACHE MAP3K9 PLA2G2E NOX5 SRPK3 DHODH MYO3B WNT3A TRB NOX1 CSNK1E MAPK4 PDE6A SLC6A13 MAP3K5 PPARA MTNR1B CHRNB1 KCNN1 GCG MMP24 PHKA1 GABBR2 POLG DAPK1 CRKL ELANE TP53 CXCL8 DRD1 NEU3 HSD11B1 CASP14 PLK3 CCNA2 IDH3B CTSB MMP27 FBP2 PTP4A3 LIMK2 GABRA4 STK17A CDKL1 CAPN1 MNAT1 SLC22A9 SLC5A7 ADAMTS5 CCR2 TXK THRB CDK5 GAST EPHB2 WEE1 P4HB EPHX2 ALPL ORM1 NTSR1 REV3L PLCL1 KARS1 LPAR1 SCN1A SNCA CD81 NGF CA11 POLH OXSR1 SLC9A2 RORC C8orf44-SGK3 PTGS2 HDC TSPOAP1 PTK6 ADK MAP3K19 CAMKK2 PTCH1 GABRP STK32C MALT1 CCR3 UGT1A1 POLE4 KAT2A FYN IMPDH1 MEP1A GRIA4 FGF7 CYSLTR2 CALCA KCNJ10 AKT3 CYP19A1 CRYZ SLC7A5 TGFB2 OXSM HSPA5 TLR7 GBA1 ADCY9 FGFR3 CTSF CRBN YWHAG PNLIP MC1R ARFGEF1 FFAR4 C1S STK17B FKBP4 STK11 ACAT1 GRK1 TBXA2R ADORA2B PTPN1 KCNQ5 SLC8A1 CSF1R CALM2 PARP2 PIK3C2G GABRA1 SREBF2 PMP22 SLC22A5 SIRT3 KCND2 NAAA NOTCH3 NTRK3 SLC6A3 ATF1 TYRO3 NOTCH4 CYSLTR1 GRK3 ITPKB SLCO1B1 TPSD1 PSMD13 GRIN3B PPP6C SCN5A PROC PTPN2 GRIK5 LACTB DDR1 AK6 SLC6A12 GRM1 CNGA4 ATP1B4 AVPR1B PIK3CA FBF1 HTR3B TNNI3K CAMK1G CTRC DRD3 PSMD1 CTSC PRKCZ BMP2K PYGM ELOA CALM1 OPRM1 CYP11B1 NEK3 USP47 PIM2 FLT4 DPP9 PRKDC PRKAG2 PTAFR CAPN9 MVP PLA2G2D RAF1 ITGB1 MAP4K4 MTOR ADH1A ART5 PANX1 CYP24A1 FGF12 PLK4 HIPK4 CES1 CASP7 H3-4 TAAR1 GRK5 KCNN2 OPRD1 STK25 SLC5A1 LPAR2 PIP4K2A CCND3 JUN AXL MMP21 KCNC1 APOBEC3A_B TSSK2 NR1H3 LIMK1 KLKB1 SLC12A3 GRM6 FRK ADH1C POLI DHPS GLB1 ABCC2 PRKAB1 RNPEP RIOK1 IL5 MAOB CA7 MCL1 ALDH1A1 CHKA AGT JAK2 FXYD2 GNRH1 ADIPOR2 CBR4 AKT1 CAMK4 CHRM5 IL1B CDK9 DHCR7 TESK1 ERG CAPN8 ATP7A CA3 CNGB1 DMPK IARS1 PRKCI MAN2C1 AK8 MAPK1 GBF1 USP2 LIG1 MAP3K20 FGF1 FOLR2 GNRHR MPO PTGER1 GJA3 TYR FOLR1 PPP3CC CD79B PIM3 TUBA3D GPR119 SLC46A1 KCNQ3 SLC23A2 TPO EIF3J ENO1 CHRM3 ATP1A3 MAPKAPK5 MAP3K1 FDPS STK38 CTSD PPP6R1 ITK SLC38A1 KCNMB3 NFATC4 NME1 CCNB2 ITPKA ADCY8 SULT1A1 HMOX1 NFATC1 SSTR2 HIF1A BRAF PDHB DYRK4 CIT EPHA2 MPL MAPT KCNH1 INSRR NR3C2 HTR2C HYAL1 PIP4K2B CACNA1I CCND1 HNMT AURKA KCNQ1 ABCB11 FER CD4 CLK3 KCNN4 AVPR1A ATP1B3 SLC22A12 NEK9 DUSP3 TNNC2 MAPK14 KCNMB1 GABRB1 ATP1A1 FURIN MAPK7 CES2 DCLK3 SYK SHBG NCOR1 GPR55 OCA2 PRKAB2 PTK7 MAP4K3 LIPF AKR1C2 GLRA2 NUAK1 CACNB1 ITIH4 PDE3B WNT3 CYP4F12 CCNE1 TGFA ADRB1 FGFR2 PIK3CD PRSS8 PIP4K2C CCNT2 EPHA7 NEK11 HRH4 KCNH7 ABAT TNK2 PASK HIPK1 PGD PCK1 CDK11A CTSK AK9 STAR CHURC1-FNTB EML4 TRG SGK1 CNGB3 FLT3 FTL AGTR1 TNKS2 DDR2 CCND2 APOBEC3G MAP2K5 TRAP1 ROCK2 GUCY1A1 NPY2R CA5B SCN3A CSNK1G1 PDE5A EBP FABP1 HTR2B NCEH1 PSMD9 CFL1 XBP1 HK1 UBA2 CASP3 POLE KCNA5 HUNK KCNE3 CYP2J2 DCK PRKCB PLA2G7 NPY1R GRIK1 SOAT1 PIP5K1A DAPK3 TNK1 POMC DPP4 HCN2 INS FNTA PLA2G2F CYP2B6 CYCS HCN4 CASP1 CETP AKR1B1 ART3 CHRNA6 POLRMT HDAC1 TSSK1B ULK3 SCN2B CA6 CXCR3 HDAC5 KCNK1 EPHB1 CALM3 KCNQ2 GABRR2 STAT3 COPG1 PPP3CA FABP3 ALPP ITPKC CAPN10 PCK2 CPS1 HYAL3 CHRM2 P2RY6 BAZ2B SRPK1 CACNA1S GFER FGA NEU1 CASP5 MAP3K4 RYR1 ACACB TUBB2B ABCA1 ADORA1 SPR EGFR CDK6 CAPN11 ALDH7A1 PLA2G4B TNF HASPIN GABRG1 SLC22A13 PSMD3 FLT1 PGRMC1 PGGT1B CYP26A1 PLD2 PROZ AURKB F12 PBK AOC2 TGFB1 P2RY1 IKBKE ADRA1B PRKG2 PLD4 TAOK1 PDE6D PDK3 LATS2 CISD1 LYZ TTBK2 SLC29A2 CRABP2 PLD1 RXFP2 NCOA2 ITGA2B ATP1B1 SLC23A1 ADAM10 RARA NRP1 TPSAB1 PANK3 PKM HSD3B2 FGF17 TYMS MET HSP90AB1 BRSK1 PPID SLC18A3 HEXB LIPG MGMT SORT1 PKN2 PARP3 F10 ODC1 ALDH2 F9 ATM ABCC4 CHUK ANPEP CXCR2 PDE8A CHRNA10 CACNA1B PTPN4 PHOSPHO1 GPR183 DNMT3A MEN1 TSG101 PIK3R2 PTGER3 ABCB1 GABRD HNRNPA1 EP300 NFATC2 KIF11 LOC102724428 DAPK2 PTPN11 STK38L LTA4H NPSR1 CACNA1D PAK1 GH2 TAOK3 ADRA1A IDH2 EGR1 SENP7 ERBB2 ADRB3 BRSK2 HDAC3 SLC25A4 CA14 POLA1 IDO1 MMP2 NOS2 PLD5 LIPJ MAP3K3 MMP3 TDP2 IL3 THPO SLC8A2 CPT1A POLE3 SI HIPK2 CSN3 PDE6B LGALS4 MAN2A2 HPGD ABCC8 FABP5 ADCY3 NFKB1 GABRR1 CHRNG ALB NFATC3 CDC7 ABL1 NR1I3 LACTB2 HTR1D CCNK ID1 AKR1C1 HTR3D FGR SLC9A3 ACE2 NLK CCKBR FABP12 S100A13 ALOX12 ALDH1L1 GSTP1 HDAC9 PRKG1 MAPK11 TACR2 PRKACG EPHX1 CACNA2D1 HCAR2 HSD17B10 POLE2 USP14 SUMO2 BGLAP ACVR1C PCCB MME SLC2A4 CYP1A2 CYP1A1 KCNA7 RARB PI4KB ELOB SLC29A4 POLL CGA FGF10 CDK4 CNGA3 ZNF326 RBP3 APAF1 SLCO1A2 DPEP1 ALOX15 TEK PIP5K1C IRAK3 SELE KCNH6 NPY4R SLC1A2 STARD3 SLC23A3 TOP1 SAT1 CAPNS1 CACNA1H MMP26 ART1 TLR9 SLC2A1 GCK CASP10 MAK CYP3A7 PLA2G5 LDLR GPD2 VCAM1 BRCA1 TRA AR ACVR1B TLK1 RBBP9 CSNK1A1 HYAL4 POLB RXRA PAK5 CPB2 PTGES2 HBB RIOK2 BACE1 ATP1A4 S100P TGM2 HTR1E BRS3 TOP2B C5AR1 CACNA1F VKORC1L1 STK24 BCHE CYP7A1 EIF4E CBR3 CHRNB2 S1PR3 CCL3 ATP4A NEK7 HCRTR1 NPEPPS CAPN2 PTGR2 PRKAG3 CHKB SLC6A2 CCNB1 PAH HAS2 APBA1 CALY PTGIR TAF9 OGDH HSPA1A APP PGR MAPK12 ACLY MDH1 KCNN3 KDM1A NME2 LTB4R2 TGFB3 PSMD4 SCN10A ACAA2 GRM7 ITGA4 HTR5A PDE6G CHRNA1 SMG1 PDE4C TPSG1 HSD11B2 ADCY10 PIK3R3 SLK CHEK2 TTC7A CLK4 METAP2 SERPINA6 C1R TTR KCNA3 RAB9A HCN1 ATAD5 ADA RAD52 MAP2K6 NPPB DPP7 UGT1A9 PDHA1 SMAD3 DGAT1 METAP1 GUCY1A2 ALOX5AP NUDT14 F11 GRIN2B EDNRB MYT1 MMP9 SLC18A2 PDE8B CCR4 DHFR SLC9A1 PDPK1 CAD SBK1 GANAB ITGB3 TNNT2 SUV39H1 GABRE PYGL PDE4B RXFP1 TRPM8 CYP4F2 CSNK1G2 MAN1B1 MMP28 MARK2 ARSA SLC47A2 CPZ SRPK2 STAT1 FABP6 BMPR1B AK2 KCNH2 CHRNA4 IL12B FGF4 CAPN12 SSTR3 SLC5A11 CARD11 ITGAV PPIA CNGA2 CTSH LCK CDC42BPG GANC SLC15A1 RIOK3 MAP2K4 CAMK1 NR2E3 HK2 NDUFC2 MAPK10 AKT2 PRKCA NIM1K TXNRD2 PDE1A HTR1B SPHK1 VEGFB TXNRD1 HRH2 CTNNB1 SMPD1 PRKAA1 EPHA1 RPS6KA4 CA12 PRTN3 LIPE ERBB3 CES5A KMO LPAR5 GAPDH CBR1 ACP1 BCL2L2 DNMT3B CASP8 SLC5A12 SLC22A3 LPCAT1 MYLK3 ICAM1 CD74 MARK1 PTGDR CYP2D6 CTSG KDM4E C2 PRKAG1 CAPN5 CHRNA9 S100A4 CRHR1 LIPC RORA SIGMAR1 SSTR4 INPP5D SLC9A5 ROS1 CDKL5 HMGCR TRPM6 HDAC8 NTSR2 SLC29A1 PDE1C PTGER2 CDC42BPA CAMK2G GUCY2F SLC6A1 SCNN1D PDK1 DYNC1H1 TRPC6 XPO1 UVRAG RPS6KB2 ITGB2 HSP90AA1 ALDH1L2 ENPP2 DPP8 SSTR1 CA1 TYK2 SENP6 PTPN7 CAMK2A BMP2 CYP2C19 MAPK3 MAN1A2 CACNB2 MC5R BRD1 GRM5 PI3 ART4 BCL2L1 SLC6A5 PHKG1 FABP2 ERBB4 CYP3A43 SERPING1 PHKB RGS12 CPN1 EPHA4 PTK2 ATP1A2 BMX CAPN6 CD38 NQO1 AKR1C4 NCOA3 HTR3E RET ALK ITGA5 IMPDH2 HCK MYO3A CCNT1 TEC PSEN1 INPP5B MVD ECE1 ACSL4 PTGER4 GCGR CHRNB3 ROCK1 SLC22A2 SDHD CACNA1C SLC5A4 HSPB2 GPR17 BDKRB2 APOB HDAC7 EIF4EBP1 PRUNE1 CBX1 AKR1B10 CACNG1 IL12A NLRP3 ZAP70 PRKCG EPRS1 S100B PRKAA2 IRAK2 TUBB6 PDE6H NCOA1 CELA1 ATF2 STS TSPO ANKK1 FDFT1 NEU2 PRSS3 ATP2A1 KAT2B SCNN1A UAP1 PI4KA PRPF4 PLK1 DSTYK MPI CAPN7 ADORA2A MMP16 MAPK6 SCARB1 KCNB1 DGUOK CDK2 CASP9 ADCY6 MDM2 SLC18A1 MUSK HTR6 PDF KCNMB4 CSNK2B FPGT-TNNI3K WDR48 PRNP GLRA1 SH2B3 TPK1 PARP1 ENPP3 KCNK2 CHEK1 GABRB2 ACVR2A ABHD12 NEK1 NTRK2 PAK3 CLK2 RHOC STK3 SLC12A1 MAN2B1 CDK18 AHCY CERK ABCG2 INPPL1 DBH NCOR2 CHRND QPCT CDK8 GPBAR1 CYP11B2 SLCO4C1 PLAU G6PD FGB GRM4 EIF5A RABGGTB PAK4 HTR1A SLC6A9 NMT1 ENPP1 CCL5 NOD1 COQ8B CACNA2D3 HDAC10 SCN4A SMN1 CFTR ATP6V1A KLF5 DHH EBPL AOX1 GHSR POLA2 EHMT1 ACVR1 GNAS SOAT2 CNGA1 PPARG BLK RPS6KA5 PLIN1 G6PC1 ARSH RXRG SRD5A2 ABCC3 CHRNE KCNA2 DCXR TGFBR1 AK5 PRKX CCNH JAK1 TLK2 EPHA6 PTGS1 CSNK2A1 TRDMT1 KCNE4 TTK TUBA1B GABRA5 RNMT HDAC6 CDC25A ADAM17 IL4 PRL HAT1 MAPK8 PIK3R1 PLA2G6 PDK4 PGA4 ADCY2 CAMK2D MDH2 TAB1 MMP12 FFAR1 STK32B AKR1C3 RNASEH1 SRC TRHR SCNN1G PTPRC HSPD1 HRH1 GABRA3 HCFC1 RIPK2 COASY KCNK3 PFKFB3 SCN9A NOTCH2 PON1 CSNK2A2 ALDH5A1 MMP25 LPAR4 ESRRB CFL2 SLC10A2 SLC15A2 VDR TXNRD3 RPS6KA6 CYP2C8 DHRS9 MAPKAPK3 TUBA3E IDE CYP4F3 KCNMA1 PRP4K CCN2 ACVRL1 MMP10 BCL2 MAP3K2 HCRTR2 PRMT1 SLC29A3 CHRNB4 UMPS GABRA2 GRK4 PRKCD GPR35 PKN1 SIK1 NEU4 AGTR2 HTR7 CDKL2 SFRP1 ALDH1B1 PADI6 BRDT CPT1C MAP3K11 AXIN2 IRAK4 CLK1 NEK5 KCNA1 EPHA3 FOS PIK3R4 ITGA2 PDE7B ANXA1 PRKD1 SPHK2 TUBA1C PTEN GRIN3A LMNA GUCY1B1 PRSS1 OXER1 TYMP TTBK1 P2RX3 PLD6 GRM3 BRD2 ATP4B HYAL2 MAP2K2 ELOC S1PR4 OXTR CES3 GALR1 ATXN2 CDK16 HDAC2 PHKG2 ULK1 PDGFRA PDE2A NPFFR1 SLCO1B3 CACNA2D2 TPSB2 ST14 TRAF3 TLR4 KCNB2 VAC14 EIF2AK1 ADCY5 GRIA2 HTR3A PLG GGCX SGK2 NPC1 PTH DPYD FASLG LTK CPT1B CTSE MMP15 PAOX MAN2B2 FAAH SQLE TUBA1A PSMD11 DYRK3 MAP3K8 MST1R PCCA RPS6KA2 SCNN1B GABRR3 FGF2 ACACA SIRT2 KCND3 HIPK3 STK16 VEGFC MMP7 PLEC MAP4K2 MAP4K5 LDHD CA5A ARFGEF2 MAP2K1 FAAH2 CAMK2B ADH1B MAN1A1 MAPK9 PIN1 CDK17 NISCH CYP1B1 DNMT1 CAPN13 NR3C1 IGF1R MAPKAPK2 NOD2 SLC25A6 TBK1 S1PR1 GBA3 LRRK2 GART EPHA5 PIK3C3 TH ASIC1 CDKN1B GLP1R GABBR1 PPIB MMP11 NUAK2 CASP6 XDH KCNJ5 PREP SSTR5 VRK2 GRIN2A RYR2 TUBA4A PLA2G4C BRD3 SLC5A9 ACAD11 PLA2G2A AOC3 EEF2K DNASE1L3 UGCG ESRRA P2RX4 TK1 APEX1 KCNC3 IFNB1 EGF MYD88 CDC25B HCAR3 MPHOSPH8 EDNRA DAO GABRA6 GRK7 VCP GALK2 P4HA3 INSR NPY5R ENPP4 PDE7A GPER1 BLM XPNPEP1 KCNJ1 HSD17B1 ADAM33 MEP1B RPS6KB1 SIRT1 SLC6A4 TUBB3 KCNE1 TOP1MT NPFFR2 MYC EHMT2 FNTB TDO2 MAP3K13 CACNB3 P4HA1 ACVR2B ABCA7 PDE1B SENP1 NQO2 TUBB4A IL2 PIK3C2A KCNS3 MERTK PDK2 MGAM AQP4 CYP3A5 LDHA MAP3K14 GLS ALOX15B P2RX7 SREBF1 THBD KCNC2 GUCY2C FBP1 DCLK1 CXCR1 EPHA8 HADHB GPD1 ALDH1A2 PAX8 ARAF WNK3 CCNA1 MARK4 STK36 MIF GABRG3 GH1 SERPINE1 SIK2 HSPB1 AK1 NEK6 FGF18 TUBB2A PPRC1 NDUFS1 BTK KCNK6 RIPK4 EIF2S1 SMPD2 NPC1L1 GRIK2 SELP HMGCS2 CDC25C STAT6 MCOLN3 RBM45 LPAR3 CACNA1G ALOX5 CTSS HTR2A CCR7 ABI1 CDC42BPB FKBP1B RECQL GRIA1 CASK NPR2 PRKCE LIPN GHRH MYLK4 WRN SLC22A10 MAP3K15 SRD5A1 P2RY12 PDE6C GSTA2 CDK7 WEE2 MAPK13 GLUL MINK1 STK26 LDHC REN PIKFYVE ATG4B MAP2K7 TARBP1 IDH3G LIG4 PDE10A F7 CCNE2 RIPK1 F3 NR1H4 LIG3 ABCC5 CA10 SLC16A1 CREBBP BRD4 RPS6KA1 CREB1 HSP90B1 KISS1R AGL MTNR1A KCNJ15 STK32A ENPP6 TUBB SLC22A8 PSMD2 CCNB3 TBXAS1 FES NOTCH1 AGK GRIN2D CCR1 STAT5A TAT TUBB8 KMT2A ADRA2B ELAVL1 ADRB2 SULT2A1 IDH3A HNF4A TGFBR2 BCL2A1 PDE11A ADCY4 NTRK1 CDK13 TNKS GRIN2C GPT2 LAP3 GRIK3 CYP2E1 FBLN1 TNNI3 ALPG GGPS1 SLC22A6 RABGGTA PROKR1 PSMC3 CTSV PTPRS BMP1 UGT1A4 AGPAT2 CMA1 MMP1 PLK2 EPHB3 PTGFR KCNA6 RORB HGF TSHR KCNAB2 TDP1 MAPK15 MAP3K7 TACR1 MBTPS1 CA2 RRM1 PTK2B S1PR2 ORM2 ILK HCN3 GAK CDK14 HEXA MELK MTAP S100A12 CDKN1A TAOK2 FGG PPP3CB XIAP COQ8A DCLK2 HSF1 USP1 ASAH1 AHR AMD1 YES1 CYP51A1 TRPV3 FOLH1 BMP4 HBEGF SBK3 ALAD PDGFRB HMGCS1 SLC5A2 CYP2A6 APOBEC3F LIPK ALPI ADRA2C DRD4 ECE2 ADCK1 FABP7 NFKB2 SF3B3 MMP20 FGFR4 GPT DYRK1B TLR8 CHIA HSD17B2 DRD2 KCNJ14 HK3 PKN3 GMPS MLNR MAP3K6 WDR5 FPGS KIT ADCY1 GAA EPX LGALS3 NT5C2 RAC1 PAK6 SLC22A4 GRIN1 PKD1 MAP3K12 MYLK2 GMNN ATP1B2 BCL2L10 HAMP KCNJ12 SGK3 TAS2R1 RARG ABCC9 CA9 GRM8 CRABP1 AURKC NRAS CDK3 LSS PHKA2 LDHB SMO HTT CSNK1D BACE2 BCR SLC47A1 CDKL3 PPARD STK35 SULT1E1 CSNK1A1L ESR2 GSK3A DRD5 ITGAL MAP2K3 TRIM43B RGS4 GSR CACNB4 AK4 HTR4 PARG MYLK ABCC1 KCNQ4 TERT POLK ADAMTS1 TUBB4B ABL2 KLK1 PROS1 ADRA2A CTDSP1 KDR MAN1C1 KCND1 TRPM3 CAPN14 CA4 MC3R PRKD2 NOS3 ADCYAP1 RPS6KA3 ADAMTS4 FKBP1A MCHR2 GRK2 RUNX1 SLC22A7 CAT PDE3A CPB1 CD80 CDK5R1 KCNA10 SAE1 BMPR2 MMP19 NOXO1 PTGES LPAR6 CAPN3 FANCF PYGB ATRX APOA1 PLAT PGA5 STK10 PRKACB ESRRG UGT2B7 CHRNA7 GRIK4 CCR5 LIPM
Column: 41467_2022_30008_MOESM10_ESM.xlsx-Sup_table_7_Liu_et_al_cell_size-Unnamed_57; 41467_2022_30008_MOESM10_ESM.xlsx-Sup_table_7_Liu_et_al_cell_size-Unnamed_66
Caption: cell-size measurements were performed on cells that were interrogated with the NIBR MoA drug library2**7**  Supplementary Data 7

Genes (54): PLK1 EDNRB KIF11 SRD5A1 GRIA2 DHFR F10 AURKB MDM2 PDGFRB PANK3 USP14 HDAC1 IL4 PIM1 CDK4 TRPA1 TP53 PDE4A PRKCB PARG RPS6KA1 BRAF JAK1 THRA PTK2 PDGFRA CDK2 CCNA2 BRD4 PARP1 EIF2S1 MAPK14 DRD1 TRPV1 PDE3A ROCK1 ADIPOR2 PRKCE HIF1A CACNA1H PRKDC FNTA NR3C1 PRKCG AURKA MAP2K1 CHRM1 HRH1 SCNN1B JAK2 MAP2K5 ADRA1A LPAR3
Column: 41467_2022_30008_MOESM12_ESM.xlsx-figure_6e-gene

Paper: PMC9117331
